Paper: PMC8829461
Gene lists read by software from the paper's tables and supplementary files (Rummagene). Names were converted to human gene symbols, whatever the organism studied; row order is not kept.

Column: Table1.XLSX-DEGs_in_TC_pigs-Gene_name
Caption: Click here for additional data file
Genes (1413): AARS1, ABCA12, ABCA3, ABCA5, ABCC5, ABCC8, ABCD2, ABCF1, ABHD11, ACO2, ACOD1, ACSL5, ACSS1, ADAM12, ADAM23, ADAMTS12, ADAMTS16, ADAMTS17, ADAMTS2, ADAMTS20, ADAMTS5, ADAP2, ADAR, ADAT3, ADD2, ADGRB2, ADGRD1, ADGRL3, ADGRV1, ADRM1, AEN, AHCY, AHSA1, AICDA, AIFM1, AK5, AKAP5, AKAP6, ALDH18A1, ALG2, ALG5, ALKBH5, ALYREF, AMBN, AMH, AMIGO3, AMPH, AMZ2, ANGPT1, ANKLE1, ANKRD39, ANKRD54, ANKS1B, ANO5, AP1S1, APBA3, APBB1IP, APCS, APLF, AQP3, AQP9, AR, ARFGEF3, ARHGAP32, ARHGDIA, ARHGEF26, ARID3A, ARK2C, ARL15, ARL8A, ARMC6, ARPC5L, ARPP21, ARRDC2, ASF1B, ASNS, ASPHD2, ASPM, ASPN, ASXL3, ATAD3A, ATF4, ATF5, ATG101, ATP2B2, ATP5F1C, ATP5MC1, ATP8A1, ATP8B2, ATPAF2, ATRNL1, AUP1, AURKAIP1, AURKB, AUTS2, AVPI1, B2M, B4GALT3, BATF2, BATF3, BAZ2B, BCAM, BCKDK, BCL2L1, BCL2L12, BEGAIN, BHLHA15, BICD1, BIRC5, BLTP1, BMP6, BNIP3, BORA, BRI3BP, BST2, BTBD19, BUB1, BUB1B, BYSL, C19orf53, C1QBP, C1orf52, C3, C7, C8orf34, C8orf82, CA13, CACNA1E, CACNA2D1, CACNA2D3, CACTIN, CACYBP, CAD, CALHM6, CALR, CANT1, CAP2, CAPN13, CAPN6, CAPS2, CARD11, CARD19, CARF, CARS1, CASP3, CC2D2A, CCDC117, CCDC134, CCDC137, CCDC141, CCDC167, CCDC170, CCDC171, CCDC194, CCDC59, CCDC60, CCDC68, CCDC80, CCDC88A, CCL14, CCNB1, CCNB2, CCNB3, CCNF, CCNJL, CCR10, CCR2, CCR4, CCR5, CCS, CCSER1, CCT4, CCT5, CCT7, CCT8, CD109, CD1E, CD207, CD38, CD8A, CDC20, CDC26, CDC34, CDC42BPA, CDC6, CDCA2, CDCA3, CDCA5, CDCA8, CDH2, CDH6, CDH7, CDK1, CDK2AP2, CDKL5, CDKN1A, CEND1, CENPA, CENPL, CENPM, CENPN, CENPT, CENPW, CEP112, CEP126, CEP55, CEP72, CHAC1, CHAF1A, CHAF1B, CHCHD5, CHD5, CHEK2, CHI3L2, CHL1, CHLSN, CHMP5, CHMP7, CHPF, CHRM3, CHRNA9, CHTF18, CILP, CIT, CKAP2, CKAP4, CKS2, CLCA2, CLCA4, CLCN4, CLDN11, CLDN3, CLDN4, CLEC7A, CLIC5, CLPB, CLPTM1L, CLUH, CMKLR2, CMPK2, CMYA5, CNDP2, CNNM4, CNP, CNTLN, CNTN3, CNTN4, COCH, COL10A1, COL11A1, COL15A1, COL19A1, COL1A1, COL1A2, COL25A1, COL27A1, COL3A1, COL4A5, COL4A6, COL5A1, COL5A2, COL6A6, COLEC12, COPG1, CORO6, COX5A, COXFA4L2, CPED1, CPXM1, CREB3L4, CREB5, CRELD1, CRELD2, CRLS1, CRTAC1, CRYBA4, CRYBB1, CSF1R, CSKMT, CSMD1, CSMD3, CSRNP3, CTHRC1, CTLA4, CTPS1, CTTNBP2, CXCL10, CXCL11, CXCL8, CXCL9, CXCR3, CXCR4, CYC1, CYP8B1, DAB2, DAD1, DAXX, DCAF11, DCSTAMP, DDIT4, DDN, DDOST, DDRGK1, DDX23, DDX39A, DDX49, DDX54, DDX56, DDX60, DEPTOR, DERL1, DERL3, DGKB, DGKG, DGKI, DHCR7, DHODH, DHX58, DIABLO, DIO2, DKC1, DKK2, DKKL1, DLG3, DLGAP5, DMD, DMP1, DNAH10, DNAH6, DNAJA3, DNAJB1, DNAJB9, DNAJC11, DNAJC3, DNASE1L3, DNM3, DNPEP, DOCK4, DOHH, DOK2, DOLPP1, DPAGT1, DPF3, DPH2, DPM2, DPP3, DPT, DRG2, DSCAML1, DSPP, DST, DTL, DTNA, DTX3L, DTYMK, DUOX2, DUS1L, DUSP4, DUSP5, DYNC2H1, DYNLL2, DYRK3, DZIP3, E2F2, E2F4, E2F7, EAF2, EBF2, EBNA1BP2, ECM2, ECSIT, EDEM1, EDEM2, EDEM3, EEF1AKMT4, EFEMP1, EFHC1, EFHD1, EGF, EIF3B, EIPR1, ELAC2, ELL2, ELMOD1, ELOVL6, EMC3, EME1, EMG1, EMID1, EML5, ENO1, ENO4, ENPP1, ENTPD1, ENTPD6, ENTPD7, ENTREP1, EPHA3, EPHX2, EPOR, EPRS1, EPS8, EPSTI1, ERCC6L, ERFE, ERGIC1, ERP29, ESPL1, ETV5, ETV7, EXO1, EXOC6, EXOSC2, EXPH5, FADD, FAIM, FAM135A, FAM13C, FAM167B, FAM3B, FANCD2, FAP, FARSA, FASLG, FASN, FASTKD4, FAT2, FBL, FBLN7, FBN2, FBXL4, FBXO39, FBXO4, FBXO5, FBXO7, FCHO2, FCRL1, FCRL4, FEN1, FERMT2, FGF23, FICD, FILIP1, FILIP1L, FITM1, FKBP1B, FKBP4, FLAD1, FLRT3, FLVCR1, FMO2, FN1, FNDC1, FOLR2, FOXM1, FRAS1, FRMD4B, FRMPD1, FRMPD3, FRMPD4, FRY, FTSJ1, FTSJ3, FUNDC1, FZD3, G6PC3, GAB2, GABRB2, GADD45A, GADD45GIP1, GALE, GALNT14, GALNT15, GALNT16, GALNT2, GALNT3, GANAB, GARS1, GATA3, GBA1, GCNT3, GCSAML, GEMIN8, GFRA2, GGH, GHSR, GIMAP2, GINS1, GINS2, GINS3, GINS4, GLA, GLRB, GMDS, GMNN, GMPPA, GNG10, GNLY, GOT2, GP2, GPC6, GPNMB, GPR19, GPR34, GPR82, GPRC6A, GPT2, GPX3, GRAMD1C, GREB1L, GRIA2, GRIA3, GRIA4, GRIK2, GRWD1, GULP1, GZMA, GZMH, H1-4, H2AX, H2AZ1, H2AZ2, HARS1, HAVCR2, HAX1, HDAC9, HDGF, HERC5, HERC6, HERPUD1, HES4, HEXIM2, HFE, HFM1, HHIP, HIGD1A, HINT1, HJURP, HK2, HLF, HM13, HMBS, HMCN1, HMGA1, HMGB2, HMMR, HPGD, HR, HS1BP3, HSCB, HSF1, HSP90B1, HSPA12A, HSPA13, HSPA5, HSPA8, HSPA9, HSPB1, HSPBP1, HSPD1, HSPE1, HSPH1, HTATIP2, HTRA3, HUNK, HYKK, HYOU1, ICAM2, ICOS, IDH2, IDH3A, IDH3B, IDO1, IFI35, IFI44, IFI44L, IFI6, IFIH1, IFIT1, IFIT5, IFNE, IFNG, IFT81, IGF1, IGSF1, IGSF10, IGSF8, IL18, IL21, IL27, IL36R, ILF2, IMP4, IMPDH1, INCENP, INKA2, INPP4B, INSIG1, INSYN2B, IP6K3, IPO4, IRF4, IRF7, IRS1, IRX6, ISCU, ISG15, ISG20, ITGA11, ITGA8, ITGB4, ITGB7, ITGB8, ITGBL1, IVNS1ABP, JAKMIP1, JAM2, JAZF1, JCHAIN, JMJD6, KAT2A, KATNB1, KCNA2, KCNE4, KCNIP1, KCNJ10, KCNK5, KCP, KDM5D, KIAA0825, KIF11, KIF13A, KIF14, KIF18B, KIF1A, KIF20A, KIF21A, KIF22, KIF23, KIF2C, KIF4A, KIT, KITLG, KLB, KLF12, KLF15, KLF4, KLHL13, KLHL14, KLHL21, KLHL31, KMT5A, KPNA2, KRT8, KRTCAP2, KTI12, L1CAM, LAG3, LAMA3, LAMC2, LAP3, LARGE2, LAX1, LDHA, LECT2, LETM1, LGALS3, LGALS3BP, LGR4, LGR5, LIG1, LIMCH1, LIMD1, LMAN1, LMAN2, LMAN2L, LMNB1, LMNB2, LONP1, LPL, LRFN5, LRP2BP, LRRC17, LRRC18, LRRC32, LRRC59, LRRC66, LRRC7, LRRC8B, LRRIQ1, LRRK2, LRRN1, LRRN3, LRWD1, LSM2, LSM7, LTBP1, LTBP4, LUM, LYAR, LYST, MACIR, MACROD2, MAD2L1, MAD2L1BP, MAD2L2, MAF, MAFF, MAFG, MAGI3, MAGOH, MAIP1, MAL2, MALSU1, MAMDC2, MAML2, MANF, MAP1B, MAP2, MAP4K3, MAP6, MAP9, MAPK10, MAPK8IP2, MARCO, MARK1, MARS1, MASP1, MASTL, MBD3, MBOAT2, MCF2, MCM10, MCM2, MCM3, MCM4, MCM6, MCM7, MCRIP2, MDH2, ME1, MECOM, MED12L, MED8, MEF2B, MEGF11, MEGF6, MEIOB, MELK, MEST, MET, METTL1, METTL13, MFSD12, MGARP, MICU3, MILR1, MINAR1, MIS18A, MLIP, MMP16, MMP27, MN1, MOGS, MORF4L2, MPI, MPP3, MPV17L2, MRC1, MREG, MRPL11, MRPL15, MRPL18, MRPL22, MRPL27, MRPL38, MRPL4, MRPL49, MRPL54, MRPL9, MRPS11, MRPS18B, MRPS28, MRPS34, MRTO4, MS4A2, MSS51, MTFR2, MTHFD1, MTHFD2, MTMR4, MTSS1, MVB12A, MVD, MX1, MX2, MYBL2, MYDGF, MYL2, MYOC, MYOF, MYRFL, MZB1, NAALAD2, NAALADL2, NALCN, NBEA, NCAPD2, NCAPG, NCAPG2, NCAPH, NCLN, NDC1, NDC80, NDNF, NDUFA5, NDUFA9, NDUFAB1, NDUFB2, NDUFB9, NEB, NEBL, NECTIN4, NELL1, NEU1, NEXN, NID2, NIM1K, NIPAL2, NKG7, NME1, NMI, NOD2, NOLC1, NOP14, NOP2, NOP9, NOPCHAP1, NOTCH3, NOVA1, NOX5, NPL, NPLOC4, NPM3, NPNT, NPTX1, NRAP, NREP, NRXN1, NSD2, NSUN2, NSUN5, NTM, NTMT1, NTRK2, NTRK3, NUDC, NUDT1, NUDT5, NUF2, NUPR1, NUTF2, NWD2, NXPH2, NXT1, OAS2, OASL, OCLN, OCSTAMP, OGFR, OGN, OLFML2A, OPCML, OPHN1, OR11L1, OR51G1, OR6N2, ORC1, OSBPL6, OSGEP, OSR1, OSTC, OTOGL, OTUB1, P4HB, PANX2, PAQR5, PAQR7, PARP12, PARP3, PARP9, PBK, PCDH9, PCDHAC2, PCID2, PCK2, PCLAF, PCNA, PDAP1, PDCD1, PDE1A, PDE6C, PDGFC, PDIA3, PDIA4, PDIA6, PDLIM3, PDSS1, PDXP, PEG10, PELP1, PERP, PFDN2, PFKP, PGAM1, PGAM5, PGS1, PHACTR2, PHC2, PHGDH, PHLDA2, PHYHIPL, PI15, PI16, PID1, PIF1, PIH1D1, PIK3R5, PIM1, PIM2, PIM3, PLA1A, PLA2G2D, PLCB1, PLCB4, PLCG1, PLCL1, PLEKHA5, PLEKHF1, PLEKHH1, PLEKHS1, PLK1, PLK3, PLOD3, PLSCR1, PMEPA1, PNKD, PNO1, PNP, POGLUT2, POLD1, POLE, PON3, POP4, POSTN, POU2AF1, POU2F3, PPA1, PPARGC1A, PPCDC, PPIB, PPID, PPIF, PPIH, PPM1G, PPM1L, PPME1, PPP1R9A, PPP2R1B, PPP2R3A, PPP5C, PRDM1, PRDM5, PRDX4, PREB, PRF1, PRIM2, PRKAG2, PRKG1, PRMT1, PRMT5, PRND, PROM1, PROX1, PRR11, PRTFDC1, PRTG, PSAT1, PSD3, PSMA3, PSMA5, PSMB2, PSMB3, PSMB4, PSMB8, PSMB9, PSMC3IP, PSMC4, PSMD11, PSMD14, PSMD2, PSMD3, PSMD7, PSME2, PSMF1, PSMG2, PTCHD4, PTGES2, PTGES3, PTGFRN, PTPMT1, PTPN5, PTPRD, PTPRQ, PYCR1, PYGB, QPCTL, QRFPR, QTRT1, RAB26, RAB3C, RAB7B, RACGAP1, RAD23A, RAD51, RAG1, RAG2, RAN, RANBP1, RANGAP1, RASGRF2, RASL10B, RASSF7, RASSF8, RAVER2, RBFOX1, RCAN2, REEP1, REEP4, RELN, REPS2, RER1, REXO4, RFC4, RFWD3, RGL1, RGS6, RGSL1, RHBDD1, RHEX, RHOBTB1, RHOD, RHOV, RHPN2, RIDA, RIMKLB, RMI2, RND3, RNF121, RNF126, RNF180, RNPS1, ROS1, RPA2, RPGRIP1, RPIA, RPL26L1, RPL7L1, RPN1, RPN2, RPUSD3, RRBP1, RRP1, RSAD2, RSPO3, RTCB, RUFY2, RUSF1, RUVBL1, RUVBL2, RYR2, SACK1D, SAMM50, SAP30, SARS1, SASH1, SBSPON, SCAPER, SCD, SCFD2, SCIMP, SCLY, SCML2, SCN10A, SCN7A, SDC1, SDF4, SEC11C, SEC13, SEC23B, SEC24C, SEC61A1, SEC61B, SEC61G, SELENOI, SELENOS, SELENOW, SEMA6A, SERP1, SERPING1, SERTAD1, SERTM1, SESN3, SESTD1, SFRP2, SGCD, SGIP1, SGO1, SHANK2, SHCBP1, SHISA5, SHMT1, SHMT2, SHTN1, SIAH2, SLAMF1, SLAMF7, SLAMF8, SLC11A1, SLC16A1, SLC16A10, SLC16A14, SLC16A7, SLC17A9, SLC1A1, SLC1A2, SLC1A4, SLC23A1, SLC24A1, SLC25A19, SLC25A27, SLC25A5, SLC26A5, SLC27A2, SLC27A6, SLC2A6, SLC31A1, SLC35A2, SLC35B1, SLC35D4, SLC35F2, SLC35F6, SLC35G2, SLC35H1, SLC36A2, SLC38A10, SLC38A5, SLC39A14, SLC39A7, SLC40A1, SLC41A2, SLC44A5, SLC5A6, SLC7A5, SLC7A8, SLCO4A1, SLFN11, SLIT1, SLIT2, SLIT3, SLITRK6, SMARCA1, SMOC1, SNAPC2, SND1, SNF8, SNRPB, SNRPC, SNX10, SOCS1, SOCS3, SOD2, SOX6, SPARC, SPARCL1, SPATA6, SPC24, SPCS1, SPCS2, SPCS3, SPDL1, SPP1, SRGAP1, SRM, SRP68, SRPRA, SRPRB, SRXN1, SSPN, SSR1, SSR3, SSRP1, ST14, ST6GAL2, ST6GALNAC4, ST8SIA1, STAB1, STAT1, STIL, STIP1, STK32A, STK39, STOX2, STX11, STX2, STXBP6, SUCNR1, SULT1B1, SURF4, SUSD3, SUV39H1, SYCP2L, SYDE2, SYN2, SYNE2, SYT1, SYT6, SYVN1, TACO1, TAFA4, TAP1, TAPT1, TARS1, TAS1R1, TBC1D22B, TBC1D25, TBL2, TBL3, TBX21, TCF3, TDP1, TEDC2, TENM1, TENT5C, TFCP2L1, TFDP1, TFEC, TFIP11, TGFB2, TGFBI, TGM5, THAP4, THOC3, THOC6, THOP1, THRSP, TIAM1, TICRR, TIGAR, TIGIT, TIMD4, TIMM17A, TIMM22, TIMM50, TIMM8A, TIMP1, TIMP4, TINAGL1, TK1, TLCD4, TLL1, TLN2, TLR1, TLR6, TMCC3, TMED3, TMED4, TMED9, TMEFF2, TMEM108, TMEM129, TMEM143, TMEM160, TMEM165, TMEM178A, TMEM186, TMEM200A, TMEM208, TMEM214, TMEM232, TMEM254, TMEM35B, TMEM38B, TMEM39A, TMEM60, TMOD2, TNFRSF13B, TNFRSF17, TNFRSF4, TNIP2, TNXB, TOM1L1, TOMM40, TONSL, TOP2A, TOP3A, TOR3A, TP53I13, TPD52L2, TPI1, TPX2, TRABD, TRAIP, TRAM2, TRANK1, TREM2, TRIB3, TRIM14, TRIM16, TRIM21, TRIM22, TRIM25, TRIM26, TRIM3, TRIM56, TRMT2A, TRMU, TROAP, TRPA1, TRPC1, TRPC3, TRPC4, TRPC6, TSEN54, TSFM, TSHR, TSSC4, TTC39B, TTF2, TTK, TTLL7, TUFM, TXLNB, TXNDC11, TXNDC5, TXNRD1, TYMS, UACA, UBALD2, UBAP1, UBD, UBE2C, UBE2J1, UBE2J2, UBE2L6, UBE2M, UBE2S, UBE2T, UHRF1, UNC45B, UNC5C, UNC93B1, USP13, VARS1, VCP, VSTM2A, VWA3B, VXN, WARS1, WDFY3, WDR18, WDR4, WDR5, WDR54, WDR55, WDR74, WDR77, WIF1, WIPI1, WNT5A, WSCD2, WWTR1, XBP1, XKRX, XPO4, XPO5, XRCC2, YARS1, YIF1B, YPEL2, YRDC, ZBED2, ZBED4, ZBP1, ZBTB20, ZBTB32, ZEB2, ZFAND2A, ZFPM1, ZKSCAN2, ZNF362, ZNF365, ZNF385D, ZNF461, ZNF511, ZNF567, ZNF598, ZNF622, ZNF704, ZNF711, ZNF713, ZNF879, ZNFX1

Column: Table1.XLSX-DEGs_in_LW_pigs-Gene_name
Caption: Click here for additional data file
Genes (1448): AANAT, ABCA6, ABCA8, ABCA9, ABCC5, ABCC8, ABCD2, ABCF1, ABHD4, ABI2, ABTB2, ACE, ACOD1, ACP5, ACSM5, ACSS1, ACVR1, ACVR1C, ACVR2A, ADAM12, ADAM33, ADAM8, ADAMTS12, ADAMTS13, ADAMTS16, ADAMTS17, ADAMTS18, ADAMTS20, ADAMTS3, ADAMTSL1, ADAP1, ADAP2, ADAR, ADD2, ADGRA2, ADGRA3, ADGRF4, ADGRL2, ADGRL3, ADGRV1, ADIPOQ, ADORA2A, ADRA1A, AEN, AGAP1, AHCY, AHSA1, AHSP, AICDA, AIF1L, AK4, AKAP6, AKNA, ALDH18A1, ALDH1A1, ALG3, AMBN, AMH, AMIGO3, AMOT, AMOTL1, ANGPT1, ANKLE1, ANKRD29, ANKRD50, ANKRD66, ANO5, ANP32E, AP5B1, APBB2, APOA1, AQP3, AR, ARHGAP20, ARHGAP24, ARHGAP26, ARHGAP28, ARHGAP32, ARHGAP5, ARID3A, ARK2C, ARL4A, ARMC12, ARMCX4, ARMH4, ARPP21, ART4, ASF1B, ASIC1, ASPA, ASPH, ASPHD2, ASPM, ASS1, ASTN2, ASXL3, ATAD3A, ATF3, ATF5, ATP13A3, ATP2B2, ATRNL1, AVPR1A, B2M, B4GALT3, BAG2, BAMBI, BATF2, BATF3, BAZ2B, BCAM, BCL2L1, BCL2L12, BCL2L14, BCL3, BHLHA15, BICC1, BICD1, BIRC5, BMP6, BMPER, BMPR1A, BNIP3, BTBD19, BUB1, BUB1B, C1QTNF6, C1RL, C1orf185, C1orf52, C2CD3, CA1, CA13, CA3, CACNA2D1, CACTIN, CACYBP, CAD, CADM1, CALCRL, CALML4, CALR, CANT1, CAP2, CAPN13, CAPN15, CAPN6, CARF, CARMIL1, CARNS1, CARS1, CASK, CASP3, CASR, CAV1, CAV2, CCDC117, CCDC134, CCDC141, CCDC149, CCDC167, CCDC170, CCDC34, CCDC68, CCDC80, CCDC88A, CCL14, CCNB1, CCNB2, CCNB3, CCND1, CCND3, CCNF, CCNP, CCR10, CCR2, CCR4, CCR5, CCT4, CD109, CD1E, CD207, CD274, CD302, CD38, CD8A, CDC20, CDC42BPA, CDC6, CDCA2, CDCA3, CDCA5, CDCA8, CDCP1, CDH11, CDH2, CDH5, CDH7, CDHR5, CDK1, CDK14, CDKL5, CDKN1A, CDON, CEACAM16, CEBPD, CEND1, CENPA, CENPE, CENPF, CENPL, CENPN, CENPT, CENPW, CEP126, CEP152, CEP55, CEP72, CFL2, CGAS, CHAC1, CHAF1A, CHAF1B, CHI3L2, CHMP7, CHP2, CHPF, CHRM3, CHRNA1, CHRNA3, CHRNB2, CHST8, CHTF18, CIDEC, CIT, CKAP2, CKAP2L, CKAP4, CKS2, CLCA2, CLCA4, CLCN5, CLDN10, CLDN11, CLDN3, CLEC17A, CLEC2B, CLEC7A, CLIC5, CLPTM1L, CLSPN, CLUH, CLVS1, CMKLR2, CMPK2, CMYA5, CNDP2, CNKSR2, CNNM2, CNNM4, CNP, CNRIP1, CNTLN, CNTN1, CNTN2, CNTN3, CNTN4, COL12A1, COL15A1, COL19A1, COL1A2, COL25A1, COL26A1, COL3A1, COL4A5, COL4A6, COL5A2, COL6A6, COLEC12, COLGALT2, CORO2B, COXFA4L2, COXFA4L3, CPE, CPED1, CPNE8, CPQ, CPT1A, CPXM1, CRABP2, CRACR2A, CRELD1, CRELD2, CRIM1, CRISPLD1, CRYBA4, CRYBG3, CRYGS, CSF1R, CSF3, CSMD1, CSRNP1, CST3, CTLA4, CTNND1, CTPS1, CTSL, CTTNBP2, CXCL10, CXCL11, CXCL12, CXCL8, CXCL9, CXCR3, CYB561D1, CYBC1, CYP26B1, CYP39A1, CYP7B1, DAB2, DARS2, DAXX, DBF4B, DCN, DDIT4, DDIT4L, DDR2, DDX11, DDX56, DDX60, DEPDC1, DEPTOR, DGKI, DHODH, DHRS11, DHRS7, DHTKD1, DHX58, DIAPH3, DIO2, DIRAS2, DKK2, DLG3, DLGAP5, DMD, DNAAF5, DNAAF9, DNAJB1, DNAJB2, DNAJB9, DNASE1L3, DND1, DNM1, DNM3, DOCK3, DOCK4, DOHH, DPEP2, DPF3, DPH2, DPM2, DPP10, DPP3, DPT, DSCAML1, DSEL, DST, DSTN, DTL, DTX3L, DUOX2, DUS1L, DUSP4, DUSP5, DYNC2H1, DYNC2LI1, E2F1, E2F2, E2F7, E2F8, EAF2, EBF2, EBF3, ECHDC2, ECM1, ECM2, EDEM1, EDEM3, EDNRB, EEF1AKMT4, EFEMP1, EFHD1, EFNB2, EGF, EHHADH, EIF2AK2, ELL2, ELMOD1, ELOVL6, EME1, EMID1, EML1, ENAM, ENDOV, ENPP1, ENPP2, ENPP3, ENTPD1, ENTPD7, ENTREP1, EPB41L3, EPB41L4A, EPHA3, EPHA5, EPHA7, EPHX2, EPOR, EPSTI1, ERCC6L, ERG, ERP29, ESPL1, ESR1, ETV1, ETV5, ETV7, EVI5, EXO1, EXOC3, EXOC6, EXTL2, F8, FABP7, FAIM, FAM110C, FAM13C, FAM167A, FAM167B, FAM171A1, FAM53A, FANCA, FAP, FARSA, FASLG, FASN, FAT2, FBL, FBN1, FBN2, FBXL4, FBXL7, FBXO25, FBXO39, FBXO4, FBXO5, FCER1A, FCER2, FCHO2, FCHSD1, FCRL4, FEN1, FERMT2, FGF10, FGF21, FGF23, FHDC1, FHL5, FICD, FIGN, FILIP1, FITM1, FKBP4, FLRT2, FLRT3, FLT4, FLYWCH2, FN1, FNBP1L, FNDC1, FOLR2, FOXM1, FOXP2, FOXRED2, FOXS1, FRAS1, FRMD3, FRMD4B, FRMD6, FRMPD1, FRMPD4, FRRS1L, FSTL1, FTSJ3, FUNDC1, FZD10, FZD3, FZD6, FZD8, GAB1, GAB2, GABRA2, GADD45A, GADD45B, GALNT14, GALNT16, GALNT18, GALNT3, GAREM1, GAREM2, GARNL3, GAS2L3, GASK1B, GBA1, GCNT3, GDI1, GFRA2, GHR, GHSR, GIMAP2, GINS1, GINS2, GINS4, GJA4, GLDN, GLIS3, GLT8D2, GMEB2, GNA14, GNB4, GNLY, GP2, GPAT4, GPC3, GPC6, GPM6A, GPNMB, GPR161, GPR17, GPR34, GPR82, GPRC5C, GRAMD1C, GRB14, GRIA1, GRIA2, GRIA3, GRIK2, GRIN3A, GRN, GRPR, GRWD1, GSTM3, GULP1, GZMA, H1-0, H2AX, HAVCR2, HDAC9, HDGF, HERC5, HERC6, HERPUD1, HES4, HFE, HGS, HHEX, HHIP, HJURP, HK2, HK3, HLF, HLX, HM13, HMCN1, HMCN2, HMGA1, HMGB2, HMMR, HOMER1, HOXA7, HOXB7, HOXD8, HPGD, HR, HRH1, HROB, HS1BP3, HS3ST2, HSF1, HSP90B1, HSPA12A, HSPA13, HSPA5, HSPA8, HSPA9, HSPB1, HSPBP1, HSPD1, HSPH1, HTATIP2, HUNK, HYAL1, HYOU1, ICA1, ICAM2, ICOS, ID4, IDO1, IFI35, IFI44, IFI44L, IFI6, IFIH1, IFIT1, IFIT5, IFNG, IFNLR1, IFT81, IGDCC4, IGF1, IGF1R, IGFBP5, IGSF1, IGSF10, IGSF8, IL12RB1, IL18, IL1R1, IL1R2, IL1RAP, IL21, IL27, IL2RA, IL31RA, IL33, IL36R, IL4I1, IMPDH1, INCENP, IP6K3, IPO13, IQCK, IRAK2, IRF1, IRF4, IRF7, IRF9, IRS1, IRX3, ISG15, ISG20, ITGA8, ITGA9, ITGAV, ITGB7, ITGB8, ITSN1, JAKMIP1, JAM2, JAZF1, JCHAIN, JMJD6, KANK1, KAT2A, KCNA2, KCNC2, KCNC3, KCNC4, KCNK5, KCNS3, KCTD13, KHNYN, KIF11, KIF12, KIF13A, KIF14, KIF15, KIF18B, KIF20A, KIF21A, KIF22, KIF23, KIF26B, KIF2C, KIF4A, KIFC1, KIT, KITLG, KLF12, KLF5, KLHL13, KLHL14, KLHL23, KLHL31, KLHL4, KLRD1, KMT5A, KNTC1, KPNA2, KRT7, L1CAM, LAG3, LAMA3, LAMB2, LAMC1, LAMC2, LAP3, LARGE2, LAX1, LAYN, LDB2, LEP, LETM1, LGALS3BP, LGI1, LGI2, LGR4, LIFR, LIG1, LIMCH1, LIMD1, LIN37, LIPG, LMAN1, LMAN2, LMNB1, LMNB2, LOXHD1, LPAR4, LPAR5, LPL, LRATD1, LRATD2, LRCH2, LRFN5, LRIG3, LRP1B, LRRC17, LRRC36, LRRC3B, LRRC59, LRRC66, LRRC8B, LRRIQ3, LRRN1, LSAMP, LTBP1, LTBP2, LTBP4, LUM, LURAP1, LVRN, LY6D, LYAR, MACROD2, MAD2L1, MAD2L2, MAF, MAFG, MAL2, MAMDC2, MAML2, MANF, MAP2K3, MAP3K13, MAP3K9, MAP4K3, MAP7D2, MAPK8IP2, MARCKSL1, MARCO, MARK1, MARS1, MASP2, MATN2, MB21D2, MCF2, MCM10, MCM2, MCM3, MCM4, MCM6, MDH2, ME1, MECOM, MED12L, MEF2A, MEGF11, MEGF6, MEIOB, MEIS2, MELK, MEOX1, MEOX2, MEST, MET, METRNL, METTL24, MEX3B, MFSD12, MGP, MICU3, MID2, MITF, MLIP, MLLT3, MMP16, MMP2, MMP28, MMRN1, MMRN2, MOGS, MORC3, MOV10, MPZL1, MRC1, MRC2, MREG, MRTO4, MS4A2, MSR1, MSRB3, MTARC2, MTBP, MTCL1, MTDH, MTFR2, MTSS1, MX1, MX2, MYBBP1A, MYBL2, MYCT1, MYH11, MYO1B, MYO6, MYO7A, MYOC, MZB1, NAALAD2, NAALADL1, NAALADL2, NAGK, NBEA, NCAM1, NCAPD2, NCAPG, NCAPH, NCLN, NDC80, NDNF, NECTIN4, NEK2, NEMP2, NEO1, NEURL1, NIPAL1, NIPAL2, NKG7, NLGN1, NLRC5, NME1, NMI, NOCT, NOD2, NOL4, NOLC1, NOP14, NOP2, NOP9, NOTCH3, NOVA1, NOX4, NOX5, NPL, NPM3, NPNT, NPTX1, NR3C2, NR5A2, NRAP, NRCAM, NREP, NSD2, NTN4, NTNG1, NTRK2, NTRK3, NUDC, NUF2, NUPR1, NXPH2, OAF, OAS1, OAS2, OASL, OCLN, ODAD2, OGFR, OGN, OLFM4, OLFML2A, OPCML, OPHN1, ORC1, OSBPL6, OSR1, OTULINL, PAH, PALD1, PALMD, PAQR9, PARD3, PARP11, PARP12, PARP14, PARP3, PARP9, PATJ, PBK, PBX1, PCDH18, PCDH9, PCDHAC2, PCLAF, PCNA, PCSK6, PDE10A, PDE12, PDE1A, PDE5A, PDGFC, PDGFD, PDGFRL, PDIA3, PDIA4, PDIA6, PDK4, PDXP, PDZRN4, PEG10, PELP1, PEPD, PERP, PFKP, PGAP4, PGLYRP2, PGS1, PHLDB2, PHRF1, PHYHIPL, PI15, PID1, PIF1, PIK3R5, PIM1, PIM2, PIM3, PKIA, PKP4, PLA2G2D, PLAAT5, PLCB1, PLCB4, PLCD1, PLCL1, PLD1, PLEKHA5, PLIN1, PLK1, PLK3, PLOD3, PLPPR4, PLS3, PLSCR1, PLVAP, PLXDC1, PLXDC2, PLXND1, PML, PMP22, POLD1, POLE, POLQ, POLR3H, PON3, POSTN, POU2AF1, PPA1, PPARA, PPARG, PPARGC1A, PPFIBP1, PPIB, PPID, PPM1L, PPME1, PPP1R9A, PPP2R1B, PPP2R3A, PPRC1, PRDM1, PRDM5, PRDX4, PREB, PRELP, PREX2, PRF1, PRICKLE2, PRKAA2, PRKD1, PRKG1, PRND, PROM1, PROS1, PROX1, PRR11, PRRX1, PRTFDC1, PRTG, PRXL2C, PSD3, PSMC3IP, PSME2, PSMF1, PSTPIP1, PTCHD1, PTCHD4, PTGFRN, PTPN1, PTPN21, PTPRB, PTPRD, PTPRG, PTPRK, PTPRN, PTPRQ, PYCR1, PYGB, PYGO1, RAB20, RAB26, RAB42, RAD51, RAD54L, RANBP1, RANBP3L, RANGAP1, RAPGEF4, RAPGEF5, RASL10B, RASSF7, RASSF8, RBFOX1, RBFOX2, RBMS3, RCAN2, REC8, RECK, REEP1, REEP4, RELN, REPS2, RERG, RERGL, RETN, REXO4, RFC4, RGL1, RGS13, RGS2, RGS22, RGS5, RGS6, RGS8, RGS9, RGSL1, RHBDF2, RHBG, RHOBTB1, RHOBTB3, RHOD, RHPN2, RIDA, RIMKLB, RMI2, RND3, RNF128, RNF144A, RNF150, RNF180, ROBO1, ROR1, RPF2, RPGRIP1, RPN1, RRBP1, RSAD2, RSPO3, RUFY2, RUNX3, RUSF1, RYR2, SALL2, SAMD12, SANBR, SASH1, SASS6, SBF2, SBK1, SBNO2, SBSPON, SCD, SCIN, SCML2, SCN7A, SDC1, SDF4, SDHAF2, SDK1, SEC11C, SEC16B, SEC61A1, SEC61G, SELENOI, SELENOP, SELENOS, SEMA3E, SEMA3G, SEMA6A, SEPTIN10, SERP1, SERTAD1, SERTM1, SESN1, SESN3, SFMBT2, SFTPC, SFXN2, SGCD, SGIP1, SGO1, SGPP2, SH2D2A, SH3D19, SH3PXD2A, SH3RF1, SH3YL1, SHCBP1, SHE, SHISA5, SHISAL1, SIAH2, SIL1, SKA1, SLAMF7, SLAMF8, SLC11A1, SLC12A3, SLC13A2, SLC16A1, SLC16A12, SLC16A14, SLC16A2, SLC16A6, SLC16A7, SLC17A9, SLC1A1, SLC1A2, SLC1A3, SLC22A15, SLC22A2, SLC23A1, SLC24A5, SLC25A22, SLC25A28, SLC27A4, SLC27A6, SLC2A4, SLC2A6, SLC35B1, SLC35D4, SLC35F1, SLC35G1, SLC35H1, SLC38A12, SLC39A14, SLC40A1, SLC41A2, SLC45A4, SLC7A2, SLC7A5, SLC7A8, SLC7A9, SLC9A9, SLCO2B1, SLCO4A1, SLFN11, SLIT1, SLIT2, SLIT3, SLITRK6, SMARCA1, SMIM14, SMOC1, SMPD1, SNAI1, SNAI2, SNX10, SOCS1, SOCS3, SOD2, SORBS1, SOS2, SOX6, SPARC, SPARCL1, SPART, SPATA6, SPATA7, SPCS1, SPCS2, SPCS3, SPDL1, SPIC, SPNS3, SPP1, SPRED1, SRGAP1, SRM, SRPRA, SRPRB, SRXN1, SSBP2, SSPN, SSUH2, ST6GAL2, ST6GALNAC4, ST8SIA2, STAB1, STAT1, STIL, STIP1, STK25, STK35, STMN4, STOX2, STRC, STRIP2, STX11, STX2, STXBP6, SUCNR1, SURF4, SUSD5, SYDE2, SYNE2, SYT1, SYT2, TAC3, TADA2B, TAFA4, TAP1, TARS1, TBC1D12, TBC1D22B, TBX18, TBX21, TCAF1, TCIRG1, TCN1, TCN2, TDRD12, TDRP, TEAD1, TEDC2, TENT5C, TERT, TFCP2L1, TG, TGFB2, TGFBI, TGFBR3, TGM1, THRB, THRSP, THSD7A, TICRR, TIFA, TIGAR, TIGIT, TIMD4, TIMM8A, TIMP1, TIMP4, TK1, TLCD5, TLL1, TLN2, TLNRD1, TLR1, TLR6, TMEFF2, TMEM129, TMEM156, TMEM165, TMEM178A, TMEM200A, TMEM215, TMEM236, TMEM237, TMEM266, TMEM270, TMEM35B, TMEM38B, TNFAIP6, TNFRSF11A, TNFRSF13B, TNFRSF17, TNFRSF4, TNFRSF9, TNFSF11, TNFSF13B, TNIP2, TNIP3, TNNC2, TNS1, TNXB, TOMM40, TONSL, TOP1, TOP2A, TOP3A, TOR2A, TOR3A, TP73, TPBG, TPX2, TRAFD1, TRAIP, TRAM2, TRANK1, TREML2, TRIB1, TRIB3, TRIM14, TRIM21, TRIM22, TRIM25, TRIM26, TRIM56, TRIM7, TRIM71, TRIQK, TRMT2A, TRMT9B, TRMU, TROAP, TRPC1, TRPC3, TRPC6, TRPM3, TRPV2, TRUB1, TSEN54, TSNAXIP1, TSPAN11, TSPAN18, TSSC4, TTC21B, TTC28, TTC8, TTF2, TTK, TTLL7, TUFT1, TUSC3, TXLNB, TXNDC11, TXNDC5, UACA, UBE2C, UBE2L6, UBE2O, UBE2S, UCHL1, UHRF1, UNC13C, UNC45B, UNC5B, UNC5C, UNC5D, UNC93B1, UPP1, UQCC6, URB1, URB2, USP13, USP53, VARS1, VEGFC, VMP1, VWA3B, WARS1, WDR4, WDR5, WNT5A, WSB1, WWTR1, XBP1, XRCC2, YAP1, YES1, YPEL2, ZBED4, ZBED8L, ZBP1, ZBTB16, ZBTB20, ZBTB32, ZBTB47, ZC2HC1A, ZC3H6, ZEB2, ZFAND2A, ZFP36, ZFPM1, ZFPM2, ZFYVE16, ZGRF1, ZKSCAN2, ZNF274, ZNF37A, ZNF385D, ZNF449, ZNF496, ZNF521, ZNF532, ZNF567, ZNF598, ZNF641, ZNF704, ZNF711, ZNF713, ZNF773, ZNF804A, ZNF84, ZNFX1
